Source: Rummagene, which extracts columns of genes from supplementary tables. Genes are given as human symbols even where the study used another organism, and not in the table's order.

Genes (12): CD101 CLEC7A CLIC2 CMPK2 FER GNLY GPR183 IL18R1 MCTP1 RASGEF1B SLFN12 TTC39B
Column: Data_Sheet_1.docx-3-Unnamed_0
Caption: NY, United States. The training and cross validation metrics was shown in Supplementary Figure **S4**  Click here for additional data file

Genes (25): CD247 CD28 CD3D CD5 CD79B CD8B CD96 CFP CLEC10A CRTAM CST7 CXCR6 CYTIP EOMES GZMH GZMK ITK LAT LTB PTPRCAP TBC1D10C TNFRSF8 TRAF3IP3 ZAP70 ZBP1
Column: Data_Sheet_1.docx-4-Unnamed_0
Caption: NY, United States. The training and cross validation metrics was shown in Supplementary Figure **S4**  Click here for additional data file

Genes (33): ACAP1 CCR5 CD2 CD247 CD27 CD28 CD3D CD5 CD6 CD8B CD96 CST7 CTSW CXCL11 CXCR3 CXCR6 CYTIP FCRL5 FCRLA GZMA GZMH ITK KLRK1 LCK LTB MAP4K1 MMP25 PTPRCAP SLAMF6 TNFRSF8 TNFRSF9 TRAF3IP3 ZAP70
Column: Data_Sheet_1.docx-5-Unnamed_0
Caption: NY, United States. The training and cross validation metrics was shown in Supplementary Figure **S4**  Click here for additional data file

Paper: PMC6329279
